Paper: PMC12020095 (part 3 of 4)
Source: Rummagene, which extracts columns of genes from supplementary tables. Genes are given as human symbols even where the study used another organism, and not in the table's order.

Column: 12931_2025_3238_MOESM1_ESM.xlsx-Supplementary_Data_20-Supplementary_Data_20_Significantly_DEGs_in_TIMP4_Pos_ciliated_cells_in_GSE173896_and_GSE168299
Genes (1430): PGD, ACSL3, SIPA1L1, CA5B, CFAP298, KATNIP, CTNNBL1, RTCB, CNTD1, B4GALT1, COPZ1, CALM1, GMPPB, ZFAND4, DYNLL1, HSD17B7, LMO4, NSMCE1, ADAT1, FAM32A, IFT38, ZCCHC17, TSPYL2, CEP104, ARL2, AZIN1, CBX5, S100A13, RANBP2, TMEM127, AGTRAP, CLDN1, C1orf21, GRHL2, SPG11, LRRC10B, SIRAL2, CHST6, UBTD1, VPS26A, HSP90B1, TSPAN2, BRD3OS, MYO1E, MPDU1, ANKRD18A, PFN2, SLC7A2, RYBP, CP, PRPF40B, CDS1, DLG3, RASAL2, MAP1B, PSMC2, SLC44A4, PRMT9, NUDT3, FYB2, MID1IP1, SRSF1, ARL13B, GON7, PSMB9, KATNAL2, IFT172, DNAJB13, P4HA1, OTUD4, RARS1, TRIP10, SPATS2L, S100A4, HSPA4L, LPIN1, FARS2, WASHC2A, LPAR3, PLEKHH1, RPL32, SEC61G, SCNN1A, PRRT3, PIP, CACUL1, NAF1, PCM1, ABCA7, PLEKHG7, TMEM67, MT-CO2, YAF2, PHACTR4, FHAD1, JPT2, NSA2, TMEM167A, PGLS, FAM131A, GAPVD1, IDI1, RGS22, ACTN1, MRPS31, BDH1, ATP5IF1, NUDT16L1, TUBA4B, CAVIN2, UXT, GAR1, CLK1, MT-CO1, RETREG1, C10orf88, CFAP221, SUGP2, RAB5IF, EMP3, PDK4, DHX36, ARPC4, GTF2I, BRD4, LAMB3, ALKBH5, CPD, EPPIN, TOR1AIP2, USP22, DNAH9, CAPSL, PZP, PLIN3, RARRES1, DRC12, IDS, IGF1R, TRIO, OMG, SPAG6, SAXO2, CAPS, CFAP157, AFG3L2, RSPH9, GLO1, MT-ATP8, GCLC, EIF5, RETN, NOP14, RUVBL1, PPIE, CFAP92, GPATCH8, ALOX15, CYSTM1, CCDC57, TOB2, SLC30A7, MARCKS, ANKRD26, HSPBP1, MUC16, TMEM254, LYRM4, TNRC6B, CAMSAP1, CCT4, REC8, WASHC3, AHDC1, CAPNS1, ABRACL, EIF3I, LZTFL1, CNOT9, PHTF1, BBS7, PLEKHB1, TOX3, CACNG6, WDR19, CEACAM6, NUPR1, INTS13, SPAG1, SEM1, TP53BP2, PSD3, NFIA, PRKAR2A, TMEM106B, ZBED5, C8orf76, GSTA2, GRM7, ADAM15, COQ8B, ADGRG1, GLIS3, CSDE1, DLG1, WDFY3, EVI5, TMEM54, GLG1, LHPP, GJA4, CTSA, WASF2, PTBP3, CALR, TUBB, ABHD10, GSKIP, BICC1, RNF138, KHDC4, GCNT4, DYDC2, DYM, ABLIM1, TM2D1, SAP30, APOE, ADAM10, SUGT1, FTL, TSGA10, CHD6, ENAH, CCDC146, DNAL1, PROM1, ZNF664, NDFIP2, CLINT1, VPS11, FCHSD2, SYTL3, LIG1, AASDHPPT, XPNPEP3, ZNF652, PRKDC, SLC4A11, PFKFB3, PEAK1, OSBPL3, SNAPC1, GPC3, CELSR1, POLR2J, RIBC2, INAVA, VOPP1, BRD7, CFAP91, SMARCA4, RPS3, TBL1X, ATP2B4, SH3BP5, PPP1R8, MYLK, FOXA1, HSPH1, LRRC4, DNAH7, CYB561, NIBAN2, TTC29, NFKBIZ, CLOCK, RFWD3, SRD5A3, LANCL1, C1QB, RAB3GAP2, TMEM237, ASPH, CFAP161, PLAAT3, PHGDH, NDUFB10, RNASEK, CENPS, NUS1, SMS, TDRD3, CIMIP5, CD59, LY6E, ATXN2, SOAT1, FXYD3, RHEB, RHOB, PPP1R21, GBP3, MAP3K13, SLC25A5, EIF2B2, RPL11, NME5, COX5A, POLI, RPRD2, DOCK7, STIMATE, SPATA18, PTRHD1, LMAN1, TRIM56, HECTD4, PPP1R14C, KHSRP, ARMC3, PPM1H, FDPS, UBAC1, RPL14, TTC21A, ANG, HOOK1, SYTL2, SIPA1L3, RGS1, KIF19, TFF3, PAPOLA, RAB5C, BLTP2, KLHDC10, DNALI1, TOP2B, PLEKHS1, DSP, GOLGB1, EPB41L1, RNASET2, HS3ST6, ARL3, ATP6AP1, FAM120A, MLEC, PIGP, NDUFA9, FILIP1, UFC1, KLF9, SMIM14, DNAI1, QTRT2, RECQL5, PHLPP1, AK9, ECPAS, CMTM6, COPS2, PANK3, NPTN, SMC5, FZD3, KIFAP3, TPPP, ANKFN1, HSPA8, RAB25, MYO5C, LRP10, C1orf116, KDM2A, CUL5, CANX, DZIP3, XRN1, MECOM, SOD2, ICMT, PURA, PLAAT2, CRIP1, BCAS1, IFT43, TEDC1, LTK, C8orf34, SLC39A3, ATP8B1, TRAPPC12, TMCO1, DENND1B, NAV1, CCDC191, CFAP47, H2BC5, FUZ, GNAL, FBXW5, APOBEC4, POR, TTC16, BROX, GSTA3, HACD4, KIF3A, LYRM7, EIF3A, H2AJ, ZBTB35, FAABTP, CCDC33, ZFYVE21, CDC123, PRDX1, KAZN, ARMH1, C7orf57, UTP3, GTF2F1, TNFRSF21, PGM2L1, CC2D1A, TGFBR3, TMTC3, DNAI4, ALCAM, FAM204A, DICER1, UCP2, CES1, IRF2BP2, PMS1, MTPN, HSD11B1L, LRP11, HILPDA, RB1CC1, SYAP1, SEPHS1, CDC14A, PRR7, SH3KBP1, ROCK1, AKNA, HSP90AA1, IDH2, EFHC1, SPOP, TNFAIP3, PBRM1, TSR2, GADD45A, AGAP9, SNX13, TNNI3, DYDC1, ZDHHC13, H3-3A, CREBRF, MT1X, NCOA3, SQLE, C21orf58, CFAP184, IDH1, MSI2, MED25, ORAI2, IRX3, KLHL28, LGALS3, CELF2, MT-ND5, DYNC2I2, HIPK1, FGGY, BCLAF1, GPR162, SRGAP3, SYNGAP1, ZCCHC9, ARPC1A, GOLGA2, STAM2, DRC7, TMEM231, TMEM50B, PPP4R3A, HEBP2, SAP30L, FOXC1, NDUFAF2, IFNGR1, STARD9, ACKR4, D2HGDH, ABCC6, DDB1, WDR38, RFX3, YIPF6, PLEKHA5, MAP1A, ODAD1, MYCBP2, ZNF609, CROCC, KCTD1, CAP2, CCDC91, PRP4K, CFAP57, SLC22A4, NSUN7, FGF14, TIPE1, APCDD1, WDR11, MORN5, ARL6IP1, ZBTB44, ZNF544, CHLSN, LCA5, ITGB4, S100A6, CCT5, PRDX5, PCGF5, EFCAB12, NDUFV3, GCNT1, DYNLT4, MRPS16, RBM27, KRT19, RPS12, BBX, EMG1, TRIM26, RCN1, EEF2K, AZIN2, SYNE1, LYRM2, GTF3C1, RPLP1, PARD3, TMSB4X, PIH1D2, KAT6B, RUNDC1, RABGAP1L, DRC2, GOLGA4, CAMK1D, AQP3, SMAD2, CDK16, DCAF11, SAMHD1, MDM4, CUEDC1, ZNF844, MRPL42, CMTM7, RBM24, EPPK1, UBE3D, C1QC, TRIP11, ISG15, EFR3A, PEX14, CHMP2A, ERICH3, LTAP1, SGK3, MINDY4, CPNE8, SAP30BP, RBM23, NDUFAF8, RIN2, ZBTB20, BCL2L1, IFT74, HMGCS1, UFL1, IREB2, RAB36, MED31, ITGA2, UPF1, NR2F1, SGTA, CRYBG1, MRPL58, SAA2, BAG3, ERO1B, NAALADL2, WIPF3, USP33, IFT54, ERN2, CLMN, SERTAD4, HDLBP, STK40, BAIAP2L1, TRNAU1AP, SCGB2A1, TSPYL4, STIP1, IGFBP5, GRB2, ZKSCAN1, ANXA7, ATAD2, NDUFB11, NAA10, TULP3, ODF2, CC2D2A, MFSD6, MYCT1, PDPK1, INTU, RPL10, ESPN, DCAF5, ATP2C2, CCDC160, AK1, RIBC1, LCOR, ATP9A, IFIT1, MUC4, KIAA1217, CLTC, ZNF638, MS4A8, TTC3, GRN, ZFTRAF1, AGPAT2, DLC1, ANKRD18B, MYO9A, TFPT, ZBTB7C, NRG1, ENPP5, DNAH3, NQO1, TRIP13, B3GNT2, GMPR2, CSPP1, TM9SF2, TEX26, RPS28, ST3GAL6, USP53, FRMPD2, SH3D19, GPATCH1, PDE7A, JOSD2, ASB9, OGA, SERBP1, FAM222B, WNK1, C1orf56, PPP3CA, USP51, DCBLD2, MT-ND4, NBEA, CLASP1, WDR45B, ZNF507, CORO2B, SLC25A1, TANC1, PITX1, PPP2CB, RPRD1B, SPICE1, CELF1, NAP1L1, RASSF6, TRAPPC6A, SLC18B1, PSMD2, SMARCAD1, ODAD2, DUOX1, HLA-DMB, CCDC78, DNAH6, MB, RPL30, TOGARAM1, PIAS3, CLSTN1, RPS8, COL21A1, CPSF7, SPA17, SPAG5, TMF1, GCLM, CES4A, ACAT2, MT-CYB, KPNA6, TSPAN19, WDR49, MSH3, KATNB1, MPRIP, ATF7IP2, RRBP1, PRXL2A, SDF4, CAPRIN1, FBXL5, EPB41L4A, DNAJB11, TPM4, GTF3C6, EBPL, MAP6, LEPROT, SAXO4, DTHD1, KDM1B, CTXN1, UVSSA, SCRN1, POLD3, MTLN, TSC22D3, CCNDBP1, COPRS, NWD1, COBL, KIF2A, IGFBP2, ARHGAP17, NAA38, SKIL, CROCC2, TRIM32, SKAP2, KTN1, SAA1, CAMTA1, TRIM22, UACA, TUBA1A, TRAK1, EPHX1, CREM, CIMIP1, TIMM10B, TRIM13, PTMS, TP53AIP1, ATP2A2, POLR2A, REX1BD, CLIC6, DEGS2, GTPBP10, MARK3, XBP1, CFAP251, PYCARD, CDH26, AGBL2, CROT, CFAP65, SPEF2, ATP5PF, FLACC1, SH3PXD2A, GRAMD1C, CFAP53, NRXN3, CERS6, IFT140, DHRS3, PSMD14, CFAP299, EPN3, CCDC180, CAT, EIF2S3, PSMG4, KRT18, GFM2, CEP290, IFI27, ZFAND6, IQCE, CAST, ADH1C, INTS6, BPNT1, ROMO1, PERP, RAD51C, ANKRD66, ARL1, CD164L2, BCO2, TTC39C, RSPH1, TFEB, MYO5B, HDGFL3, AHSA1, SART3, CFAP69, RSF1, CD24, SYMPK, YWHAZ, CKB, CNIH1, MGLL, TRAP1, DNAAF1, DNAH5, MT-ND3, WDR81, DIS3, SP110, CCL15, LARP6, PROS1, MT-ND2, PER2, ZBTB7A, LY75, FMN1, DNAJA4, CFAP36, PNMA1, SMAP2, PLCB4, RAET1E, CCDC187, LEPROTL1, STRBP, TJP3, SLFN13, CLIP1, UCN3, PWP1, PSMD12, ECT2L, SLC2A10, CCL28, ABCA5, IBTK, CASP6, TPR, PPP1R16A, DGUOK, TOMM34, TMEM45B, RGS14, PAK2, PHLDB3, CDC37, RHPN2, ZC2HC1A, MAGI1, PGK1, CSTB, KCNE1, EP300, ST14, SMC6, NATD1, AK7, RPGRIP1L, LDLRAD1, TIMP1, CNOT1, DRC5, AIG1, COA3, ARHGEF1, ROPN1L, KCNB1, HM13, ME3, ZBTB4, NFX1, RBL2, CEP170B, COX19, MT-ND4L, MRPL54, LRRC73, DHX40, SPATA17, SCIN, COX7A2, EXOC7, TMEM40, KIF9, MRPL28, PRUNE2, EP400, RND3, TCF4, SH3BGRL3, OMA1, TAF15, CX3CL1, ALDH3A1, C2orf81, MRPS34, ASMTL, BASP1, JADE1, HSPA5, HOPX, CPM, ECRG4, EPC1, USP45, TSLIG1, ALDH1L1, DAAM1, POLR2B, EFCAB10, BARX2, ALDH16A1, METTL27, IMPA2, IK, HCAR2, GID8, CCL18, MYO6, CFAP300, PTGER4, MPDZ, GLYR1, CCDC13, ASXL2, METTL2B, CD38, TP53INP2, NDUFV1, AP2S1, CDV3, UGDH, HEXIM1, DNAJC3, ANKRD45, ARL14EP, NBL1, DDR1, LRRC45, EIF3B, CCDC17, PCDH7, CITED4, NRP2, PPIL6, CORO2A, DIAPH2, SLK, UBE2G2, ARHGAP32, R3HDM2, PRR15, SLC35A3, SCYL3, FOXP1, ZC3HAV1, NUDT21, HERPUD1, PLEKHB2, HLA-F, LRRC49, MED12, P4HTM, TMEM190, NARS1, TMED8, MLPH, BICDL2, APBB1, TC2N, RPS18, RAB9A, SBF2, MXD4, ASTN2, ADSS1, ERGIC1, CEP170, DCTN5, TP53BP1, CD164, RPS15, MICAL3, ZFR, ADIPOR1, ABO, SORBS2, ITGB8, RIOK3, TRIM8, ATR, PPP4R2, RBM43, ADAR, COASY, CCDC24, NOP56, TMEM131, TASOR, KLC1, EFHB, ZNF474, SATB1, FBRS, ATP6V1A, CSNK2A1, PEX6, WDTC1, SSB, TNFSF10, FDXR, SUB1, NAP1L4, DNAI7, PLTP, YAE1, RASSF7, OARD1, EMB, CLDN9, BLOC1S1, USP9Y, G3BP2, GPSM3, WDFY1, MIDN, RPS19, SORBS3, CFAP20DC, ARB2A, MACROD2, DMD, KRT23, MTUS1, LRATD1, FOSB, KRTCAP3, NGEF, SETD2, CDHR3, TMED3, PRRC2C, TRERF1, SERPINA1, DYNC2H1, ABCA13, DYNLT3, TMC4, HMGA1, ARFGEF1, C22orf15, TCP11L2, COPB2, DNER, APOO, SPIRE2, RFX2, CEP162, PPIG, IPO11, ARID5B, WNT9A, TMC5, PDCD6IP, TTC12, KNDC1, TPP2, COL28A1, FSD1L, TACC2, PPDPF, STAU1, TAX1BP1, OGFOD2, ARL4A, FAM81A, OSBPL2, KCNE3, PARVA, RIPOR2, C1GALT1C1, SMIM22, MISP, CFAP141, ST6GAL1, VPS35, PIK3C2A, BCL9L, NEK10, OCIAD2, SIGIRR, ASCC2, VEZF1, RALBP1, RSPH4A, SNRPF, PSMA4, CXXC5, HBB, AHNAK, ADGRF1, PCYT2, KLHL6, SLTM, LSR, ERCC4, DAPP1, EGR1, PPP5C, NDUFS5, XIAP, CAVIN3, SNX29, UBE2H, PPID, HIPK2, DECR1, HSPA1B, ADH6, MED6, PNRC2, CEP89, KLHDC3, SMU1, TM9SF3, RPL18, ALDH1A1, FOCAD, FBXO31, DNAI3, EIF4G3, PALLD, POLD2, NEBL, MCM3AP, KCNRG, DNMBP, AKAP14, WDR13, TSPAN1, EIF4A1, ACLY, ZNRD2, BBS4, KLHL8, TOMM40, GAK, FBXO27, CCP110, LYSMD2, FXYD1, SOX2, PTPRT, TRIM2, HYDIN, CCDC69, THAP12, SPSB3, NUCB2, DHRS9, TMPRSS4, FASTKD4, NFE2L2, LRRC61, ALDH1A3, DYRK2, FAM107B, CFDP1, CAPN2, RMND5A, CRACDL, RAB22A, SYBU, PSCA, KHDRBS1, DNAJC19, NME6, DNAH12, YWHAG, ELF1, PRKD2, PRPF40A, ESRRA, ATP5F1D, PSMG2, SNRNP70, MCM9, SETD5, AKR1C3, ICA1L, RPS19BP1, SEC23B, MROH1, TUBGCP2, LRWD1, AHNAK2, WDR35, ARHGAP18, GAS7, GFPT1, RPS14, NLK, PKIB, CYFIP1, GNAQ, REST, ABHD12B, SIX4, NT5C3A, KIF3B, TUBB4B, KCNH3, TNRC6A, EMSY, EEIG1, SNTN, POLR2I, NR2F2, SLC27A2, DNAAF2, GABPB2, STMND1, VGLL4, MSMO1, CLU, RHBDL2, SORL1, GSTA1, TTC9, USP10, VANGL1, CYTH1, SFTPC, HAGH, GTPBP8, KDM4A, CFAP206, DNAAF3, TMX1, NCOR2, AP3B1, BIRC3, VPS13C, GCHFR, RLIG1, SAXO6, CYBB, NKTR, FXR1, FNBP1, DUT, SPATA6, TAF11, PPP1R36, CEP120, RPF2, MAPKAP1, SMARCA2, DUSP19, LIMS1, FBXO34, STIM2, MYOF, CCDC125, MT1F, MAP3K19, PHIP, SPEN, TRAF2, SNRNP40, GAS2L2, ADI1, PBX1, SSBP3, MEX3A, EPB41L4B, FAM217B, PIERCE1, DNAJC16, TP73, GBP6, CFAP263, E2F4, PLXNA2, CCDC39, GSTO1, CYCS, KIF5B, TRIM37, CDH1, HECTD1, COX15, NHERF1, MVP, UBA6, EIF4EBP2, TNRC6C, CFAP44, EIF2S1, ERG28, FYTTD1, CMTM4, TTBK2, TUSC3, ETHE1, SPAG8, PDIA3, BPIFB1, UBE2A, GIMAP2, SYF2, NPHP1, PLAC8, SETX, CD99L2, OAZ2, DUSP6, NUDT12, CEP97, C5AR1, MAK, CACYBP, RAB18, SLAIN2, GSTP1, TTLL5, PCNX4, BTBD3, GFOD2, EMC10, TAGLN3, RBBP6, PLEKHA3, LARP1, SLC23A1, ZNF264, STK33, REV3L, C2CD4B, BRI3BP, HSP90AB1, CCDC190, EMC2, GOLPH3, HSPD1, GALNT3, CBY1, ZNF440, CAND1, MEIS2, NHSL3, SPG21, ZNF106, PLPBP, CWH43, MTSS2, MTSS1, DDX3Y, SERPINA6, CCT7, KRT8, TTLL10, NDUFS7, KIAA2012, NDUFA11, MYCBP, URB1, WDR24, CFAP43, PARD6B, PDCD11, ATP6V0D1, AKR1A1, CIMIP2B, DHRS7B, ZNF827, CCDC170, AGPAT5, TIMM17A, ENPP4, TXLNB, LRRC74B, RMDN1, CARS1, RYR3, SDHC, CLDN23, IL33, VARS2, EBP

Column: 12931_2025_3238_MOESM1_ESM.xlsx-Supplementary_Data_23-Unnamed_3
Genes (5): WNT2, WNT10A, WNT9A, WNT4, WNT7B

Column: 12931_2025_3238_MOESM1_ESM.xlsx-Supplementary_Data_25-Supplemental_Data25_Gene_list_of_darkmagenta_module_significantly_associated_with_TIMP4_CSE_groups_in_RNA-seq
Genes (1786): PLCH1, C2orf68, NFIX, IL1B, MRPL18, KRT6B, ROPN1B, TGFBR3, UACA, INTS3, RABGAP1L, TMEM147, MICAL1, PCGF1, PTPRN2, CERS4, CDCA7, KCTD12, TNFRSF10C, SARAF, SMIM31, TIMP3, PPP1R14C, EEIG2, CYB5A, TSPAN3, LYPD6B, CHST9, FBXL14, MAP3K13, SLC24A1, AKAP6, VAT1, PASK, LDLRAD1, PSIP1, MLX, SLC7A2, GBA1, TRANK1, S100A12, POLE3, H2AC8, DUOX2, GJA1, PTN, PIK3AP1, CCDC146, EPHX2, ATXN7L3B, IFITM2, APOBEC3G, ATP5MC2, VAV3, PRKCE, SPRR1B, RIPOR2, FAM216B, HNRNPA1L3, ARPC2, ZNF599, HADH, PLEKHS1, ARHGAP24, KAT5, VIM, BBS9, TUBA4B, KRT14, KDM1B, CNTF, SLC7A7, ALOX15, GPR37, ING4, CATSPERD, PANK2, CAMSAP1, CNTRL, INTS6L, SDR16C5, PHYH, NAPRT, DRC11, GEMIN6, HSPE1, AKAP14, AHSA1, HPRT1, ZNF512, NACC2, BEX3, UFD1, PDCL3, TFCP2, LAS1L, FTH1, TTC5, CRIP1, EGLN3, CEP78, STMN3, SNCG, MRPL33, SMPDL3B, EIF5, DRC5, B9D1, EIF2AK2, TPST1, WHRN, TSGA10, DNAAF6, SPTLC3, TSLP, MFSD2A, ARFIP2, LZTFL1, SIVA1, ANP32A, HSPH1, RHPN2, FGF1, STMN1, ZNF266, TUSC1, EFCAB12, BTN3A2, MT-ATP6, LRRIQ1, ZNF132, APH1B, AKR1C1, TRIM26, LGALS2, PCM1, TUBA1C, SPRR1A, HERC6, ENOSF1, LIG3, KLK10, LRRC34, PTPRQ, DNAJA1, TRIB2, TYW2, TM2D2, CFAP52, NWD1, PIR, DDIAS, GIPC2, CNTD1, MOK, DRC2, DUOXA2, S100P, PHOSPHO2, DNPH1, PCYT1B, RCL1, SLC38A4, CRISPLD1, LRRC1, ZNF44, AFMID, OLA1, GNAI1, POFUT2, CLMP, TMEM171, CCDC170, ENAH, RPF1, RIMKLB, MESP1, FAM131B, FDXR, ANXA9, TMEM45A, SERPINB5, H3C10, KATNAL2, ENO2, ANXA4, ZNF584, DNAH10, DCDC2B, ABHD12B, CAPSL, ERCC3, CIMIP2B, PLIN2, PCDH7, CNOT8, TFPI2, RPS27L, ENKUR, LIMS1, CLDN8, DNAH2, ELK1, MGAT5, IMPA2, CSTPP1, ATF4, CEP72, MYB, N4BP2L1, ZC2HC1C, CEP70, EPHB6, DDO, H2AC16, NIBAN1, LAYN, PARP14, CDHR3, CFAP221, PANX2, MAP3K19, TP73, CNTNAP3, GFOD1, CFAP119, NEURL3, SLC34A2, ZNF300, ZMYND12, DCP1B, NUP85, SRSF7, VTCN1, FAF1, DNALI1, CCDC74A, CYSRT1, AREG, ZNF440, TMPRSS11D, SQSTM1, GPATCH1, MOGAT2, CXCL10, AP3M2, CATSPERE, CDC16, SPAG6, TTC27, GPX2, RFC4, PSPH, DEK, IFT172, SELENOP, PEG10, SH3BGRL, GLA, EFL1, NME6, TRIM21, DENND2D, LCMT2, DTX3, PCSK5, GBP1, NUDT17, RPL22L1, ATXN1, NDUFA8, GBP3, FIBIN, IFT38, SNX3, DYNLT1, CYP24A1, CCT6B, MUC15, KRT6A, NOTCH1, CFAP107, PYCR1, RUFY1, DYNLT2B, EIF2D, PCNA, POGLUT3, GINS2, SLC25A14, SPATA13, GPC4, CFAP100, ME1, TTF1, TTC16, XKRX, LCA5L, TOMM34, MMP10, TXN, KIF21A, MRNIP, PLCE1, SLC48A1, TFDP2, EIF3E, PHEX, SULT1E1, TCN1, POLR1E, MORN1, EMC7, NFX1, RPL15, UQCC1, CRY1, CPAMD8, PRSS12, PRDX4, PPP1R21, ASCL3, SRXN1, TNFAIP3, IL27RA, CYP26A1, TNNT3, MTARC2, DTX2, CDKN1A, NMU, TMED9, ZDHHC16, GJB2, IWS1, TMEM38A, ADH1C, HHLA2, IFT22, AP1S1, CCL17, SLC51A, SPDEF, GAPDH, IFT54, FBXO7, TRIB3, APOO, PACRG, ANXA10, PCSK9, QSOX2, CDK5RAP2, DZIP1L, H2BC12, IL5RA, TAF7, POU2AF1, FAM221A, KIF2A, MTSS1, OSBPL6, FARP2, CUL3, SDF2, OAS3, EID3, SDHAF4, MARCKS, EVL, SCO2, EIF1B, CENPH, ADGRF5, SF3A3, ICAM5, NUP93, GSTP1, HOATZ, THOC7, ULBP2, NOXRED1, NIF3L1, IL20RA, SETD4, ARRDC3, TMBIM4, TPPP, TTLL5, DKK1, IL3RA, TSNAXIP1, DCAF11, LYNX1, H4C9, GLTPD2, NLK, DUSP22, TOP6BL, RARB, TGFB2, CYP2W1, CYP2J2, ARMC3, TTLL4, INPP1, PLAC8, DUSP1, ZFP90, REEP5, STPG1, HMGN5, TRIM24, ODAD4, NRBP1, CFAP97D2, KIF6, TMEM97, PEBP1, GPR135, CLCA2, SERPINB11, FAM111B, C6, ZNFX1, GBP5, RANBP10, RASGEF1B, FHL1, SNAPC5, BCAP31, VBP1, CD63, IL33, ZNF548, CCNA1, METTL3, SRD5A3, TMEM106C, IRAG2, AP2B1, TFF3, EFHB, INPP5B, SDK1, EDC3, HCLS1, H2AZ2, UBTD2, CIMIP5, RAB5IF, ODF2, CCDC187, UHRF1, PTGES, RAD9A, STOX1, SLC2A8, POC5, CASP10, ZNF503, MAK, PBX3, SRSF1, NT5E, EREG, RBBP8, RNF32, CALCOCO1, PNLDC1, PIGO, FAM120B, KLHDC9, DNAH6, ICA1L, TAGLN3, ANO9, HEPACAM2, TCTN1, H2BC11, TNFRSF10D, RSPH10B, COX6B2, METRN, SPATA18, NMI, SAMD9, SLC49A4, PODXL, OXTR, BTG1, TRIM55, PPOX, UTP4, LRRC23, NUBPL, POLB, DSN1, ADAMTS15, CTSC, THG1L, C10orf67, M1AP, GDPD3, FAM3B, TMPRSS3, DNAH3, FAH, IGIP, BAALC, TLR3, NCCRP1, CRCT1, FGFR3, G6PD, PNPT1, LYSMD2, ARSI, PER3, DNAAF1, DSP, CDS1, RGS22, COQ7, DEFB1, FOXC1, DNAH12, DNAH11, COA7, TCHP, PKP2, SLC26A4, MED8, COL4A6, TSPAN6, PACC1, PROS1, SORCS2, RNF183, HACD4, ANKRD18B, RNASE6, SELENOS, TCP1, IL18, TIMP1, TSHZ2, TRAP1, IL1RN, LAP3, BCAS1, THAP10, CLDN9, JAG1, TRAIP, SEMA3A, PIERCE2, CFAP157, DZANK1, SAMHD1, PRRC2A, CBR1, IFI44, C12orf75, PLD6, TCFL5, SLC25A3, MGLL, DPH3, CD47, RXRB, KIF3B, TBC1D8, POMGNT1, STS, CEP112, GRAMD2A, SNCA, TXLNB, DUOXA1, REV1, ANG, SAA2, UNC119B, SLC40A1, SAMD5, ANOS1, SLC28A3, YEATS4, EMC3, CENPW, CYP4F11, FAM76A, CATIP, MEIG1, H2BC7, AGBL5, CDKL1, GPT, BPIFA2, TMED10, ZNF121, CFAP126, CDK14, LRRC74B, KIAA0753, BIRC5, PAPSS2, RAB37, SNRK, DUSP6, CIRSR, GABRP, STC2, KNTC1, PPIE, PBLD, PDPN, PRMT5, MRPS18B, MAT1A, TBP, ERP27, PKIA, IFIT1, ENO4, TMEM135, PIGU, TRNAU1AP, GSPT2, SAA1, PLK3, CTSV, COA6, CFAP141, MMAB, ZNF461, MMP13, ID4, CFAP91, MORN3, HDDC2, DYNLT5, PPP1R12B, RBM27, OST4, CLXN, GNA14, ALDH3B2, ICA1, RASSF10, CLMN, MTNR1A, EMP2, GEMIN2, WWC1, CCDC191, TP53INP2, KLK12, FAIM, DCAKD, DCBLD1, DRC3, FBF1, HENMT1, FNTA, L3MBTL3, CCDC171, CYSTM1, RSAD2, BATF, ZFP3, LY96, TRPV4, CYP4X1, CFAP70, CCDC121, TP53AIP1, APTX, NUDT7, RPL22, CXCL11, ACVR2A, AP1G2, TSPAN19, STYK1, SPOCK3, ST6GALNAC2, MASTL, EEF1E1, DCDC1, CYP4Z1, POU2AF3, HNF4G, LPIN2, BLOC1S2, USP40, GCLC, HM13, CCL28, ANXA8L1, PECR, PTGER2, NCALD, GIPR, MT-CO1, PPIB, NT5C3A, CEACAM5, RAB4A, ARL4C, HTRA1, RGS10, ACTR5, ARMH1, FAM81B, PSMC3IP, MAFB, AAR2, ULK2, CEP83, WDR19, ANO10, DOC2A, TMX4, ELOVL1, TRIM16, ANKEF1, GPBP1, LMNB1, ACAD10, APIP, AKR1C3, AKNA, RASSF6, PLXDC2, CXCL6, DUSP18, SLC22A4, EOLA2, MAP3K3, CCNB2, SDC4, CEP95, NSUN7, GCLM, ANXA3, MDH1B, FAM227A, ANKRD42, LMLN, SLC16A9, APOBEC4, CROCC2, RBM43, NSMCE4A, BLVRB, HNRNPA2B1, HMGB3, MSMB, CDCA4, CD38, SEC14L4, CD4, CASP6, TM4SF1, UPF3A, MRPS18A, CMTM7, MAPKAPK3, DNAAF11, QNG1, ALPK1, NUBP1, LOX, LY6D, C1orf174, CH25H, CYP1A1, PTGER4, CENPU, CXCL17, RPS29, CD59, OAS2, SAP30, LRRC43, TMEM231, LSM5, SLC7A11, PHF20, KCTD15, CAPNS2, OXA1L, UROS, CEP126, RARRES2, CCDC138, PRR29, SLC52A1, LGALSL, DTL, ANKZF1, CDK11B, SPATA6, LRRC27, SRR, MYCT1, GGCT, DNAH9, CCDC60, GPC3, URB1, SMIM29, LAPTM5, CHIC2, ACSS1, EED, ASH2L, GLIPR2, INSIG1, HACD1, MYO1E, CYB561, SLC51B, WTAP, UPRT, DNAJB13, HEXD, CLIC5, CMPK2, ITM2C, SLC20A2, SIX1, STAU1, C22orf23, PZP, TEKT2, DENND2B, DNAH5, BCAS3, CASP1, HEY1, SERPINB7, SYNGAP1, ARSD, IER3, SRI, ELK3, APOL6, SNAPC4, H3-3B, MB, UVRAG, SMKR1, PPM1H, CCDC17, NEMP2, C2CD3, FTL, ZWINT, PALMD, ZNF396, SORBS2, PPP1R36, CBR3, ATF7IP2, TESMIN, TSPAN2, SAMD15, DRAM1, NEU3, TKT, C4orf33, ODAD1, LPAR3, PLAAT4, SMIM10L1, WDR86, DRC4, IZUMO4, UBE2L6, CXCL2, BDH1, ZNF474, TIMM21, EZR, C12orf76, EML1, NME9, SPATA24, TMEM150C, SH2B3, PRPSAP1, AZU1, MFSD6, LSG1, SEPHS1, EGFR, MDGA1, SPA17, GALNT6, STK36, PROC, TNC, CRIM1, IKBKE, GAS1, STRBP, BPIFB1, SCGB2A1, EZH2, UBE3B, OSTF1, MRAP2, SLAIN2, PON3, COL9A2, MROH9, CIMIP6, IFT20, USH1C, CCT3, C11orf16, DRC8, SP100, C20orf96, ARHGEF28, CAPN9, CNN3, WDFY1, CFAP57, ERICH2, PIH1D2, CFAP58, GPA33, TOR1B, E2F8, TPM2, VPS11, CFAP69, AGBL2, PIP, ZNF180, PAK1, EXTL2, TPM4, UQCC5, EMP3, ATP5PF, PTPRF, PM20D2, TALDO1, IGFBP7, CDC45, TXNDC17, HSBP1, BIN3, VPS35L, TUBA4A, PIBF1, SEC61A1, SVOPL, SLBP, MKS1, INHBB, SYTL3, BCAR3, BLVRA, COPG1, C11orf97, NFYB, RILPL2, LNX1, ANKRD18A, LLGL1, ASB9, CFAP65, MAML2, HYLS1, AMZ2, H2AC11, PHC1, LBH, CFAP46, CROCC, PARVA, BOD1, ZNF75A, LTC4S, PPM1K, JAK2, MRFAP1, COMMD9, ALDH3A1, FHAD1, SNX5, PRUNE2, ARHGAP19, NDUFAF6, TMPRSS4, ALDH1A3, KCNRG, CDK2, ERICH3, DNAJC25, C7orf57, APOL3, UQCR11, HGD, GLE1, RPL39L, PINLYP, IFT80, USP43, CES3, PEX11B, ADGB, MCM2, SPTSSB, GTF2E2, EVA1A, ATP5MC3, CYP1B1, LTK, SRPX2, ISCA2, RBM23, HMOX1, JADE1, RWDD2B, EPHA4, IFIH1, PGD, SLFN13, RSPH3, COQ3, CFAP20DC, SQLE, STX2, NECAP2, NSMCE2, PPP1R42, CFAP43, TTC21A, HMGN2, CYB561A3, PATL2, COL21A1, ZNF273, CENPM, HKDC1, OPTN, RSPH10B2, HSPA5, NEK2, SNTA1, NRP2, MIS18A, CUTC, HMGN3, DHRS9, CXorf38, CFAP45, FYB2, SLC1A3, SDCCAG8, NASP, ATP2C2, CDC20B, IFT57, CFAP74, SERPINB10, OSCP1, ING2, PPP2CB, RALA, CCDC24, PPIL6, RTP4, XPNPEP3, PARP9, MORN5, PLEKHB1, ENPP5, SOBP, VCF2, QPRT, PAPLN, MAP3K4, S100A9, BRI3BP, IPO11, CES1, LAMB1, KPNA3, TMC5, CCDC88B, HNRNPA1, ZNF3, S100A8, GMNN, PIERCE1, SAA2-SAA4, SNRNP40, SFI1, HMGB2, PJA1, SIDT1, EDIL3, C16orf54, COL4A5, ARMC2, LYAR, MRPS12, TMEM178A, BARD1, DDX60, TBC1D31, PIGV, INTS10, ELN, NVL, PFN4, HYDIN, TBCEL, FBXO15, ZG16B, LYRM1, APPL2, DERL3, CEP128, COQ10A, PRRG4, MIPEP, MMP7, POF1B, ANKK1, CIPC, SMIM5, DUOX1, ARTN, MEGF6, TDP1, STYXL1, STK33, BBOX1, DNAL4, CLK2, DLEC1, CKS1B, NDUFB4, MT1F, SERPINB2, TSPYL4, COL28A1, LAPTM4B, IFT27, PSME3IP1, PTS, NUB1, PRPS2, EPPK1, SMAD4, IL1A, BPIFB4, PSAT1, CTSS, GGA2, DNAJA4, ADGRF4, SLC15A3, COQ5, SPOP, GBP2, HTATIP2, PRSS23, DNAJC27, MTMR1, FBXL13, MZF1, BEX4, CCDC57, TMEM243, IL23A, TXNRD3, H2AC13, ARL4A, PGCKA1, ULK4, DBF4, ZNF551, ZNF473, AQP3, TSPOAP1, DNER, PRPF3, AKR1A1, WARS2, IFIT5, PCSK4, KLHL6, MS4A8, PCYOX1L, RBMXL1, UBXN10, RP1, PRPF38A, MANF, DEPP1, KPNA7, WDPCP, PLBD1, NQO2, PDE6B, CNKSR1, ROBO1, SMC6, TBXAS1, INCA1, SPAG16, TAPBP, NEK11, MYCBPAP, CEP19, SCLT1, TNFSF15, RPN1, MATCAP2, KLK7, D2HGDH, FBXO36, RFX3, TNNI2, CC2D2A, AIFM2, DNAJC22, ZNF232, HILPDA, BASP1, APOL1, PNMA8A, MAP6, BEST4, CNOT9, ARHGAP23, RSPH4A, PLSCR1, TTC12, TMEM154, MED11, FBXO4, TMEM218, GSDMC, ID2, LRRC18, CSF1, PDHA1, MICA, CEACAM7, CFAP44, ARHGEF19, NEK5, TREM2, SSBP2, EFHC1, GSTA3, CACNG6, TOGARAM2, SLC25A25, MGME1, WDHD1, SLC66A3, SHTN1, FAM81A, FAHD2B, AK7, ARMCX2, AUTS2, LPAR6, TNFAIP2, SHISA4, UBE2T, FAM149B1, PKIG, C11orf71, EFCAB11, APOBEC3A, LSS, H4C12, FMO4, LRRC56, TMEM205, SPRR2F, MCM4, FAXDC2, IFT81, ZC3HAV1L, CLBA1, ATP2A3, EIF2S2, FHOD1, TMEM131L, FLACC1, SNTN, CDC123, PRRX2, KIAA0040, CYGB, MED30, WASHC2A, RBM24, C8orf48, LRG1, SVEP1, SERPINI2, HNRNPF, IDNK, ACAT1, FAM120A, UBB, CYRIA, MICALL2, C1orf87, KRT16, SUMF1, KATNA1, ALDH1L1, NUAK1, CPQ, NRF1, DYRK2, EGFL6, UBAC1, ACOT2, EYA1, S100A16, MTHFSD, ENTPD3, CLCA4, TTLL9, HPGD, TYMP, PRR18, PTGR1, BLMH, SPRR3, FRMPD2, TTC39C, PKIB, TMEM213, RBM4, CCDC81, CD164L2, NMB, CFB, CNIH4, LRRC51, SLCO3A1, ROPN1L, SELENOH, CDNF, CEP162, LRIG3, SAXO2, FAM174A, LRRC71, MINPP1, CXCL5, OSGIN1, CCDC88C, ZNF14, CARS1, MAPK3, ALDH7A1, ECHDC1, MTMR11, ARHGEF6, NUDT16, USP10, HDAC2, ICMT, TSPAN7, MRPS31, AFAP1L1, TIPE3, SMIM35, ODAD2, GTF3C6, SAA4, LRGUK, SH3GL3, HAUS5, FAM13A, SESN1, PHF11, ZNF33B, CCPG1, MB21D2, TDRD7, TCTN2, UBC, ZNF165, PITRM1, CFAP77, NFE2L3, CAP2, DNAAF2, DMKN, DUSP19, POU2AF2, DEFB4A, ACKR4, RER1, DECR1, POLD3, TP53I3, GALM, ZNF329, CCDC78, AGR3, FNBP1, S100A2, SLCO4C1, RRP1B, PRDM8, DDX60L, SQOR, IFT122, IL7, HLA-DRB1, AZIN1, SPON2, DCDC2, STAT1, RNF130, ZNF837, REXO5, TRIP13, SMYD2, PTPRZ1, UIMC1, INPP5E, IFI16, ATP12A, TEX26, SMPD3, CHEK1, ETFA, ANXA1, KAZN, PLAAT2, DHRSX, HEY2, NFE2L2, GARS1, DPYD, ACTR3B, JHY, NUTF2, NOA1, SNAPC1, TXNDC16, NFKBIA, CDK20, SPRY1, KANSL1L, AZGP1, MUC13, VNN1, AGAP1, DYNLRB2, ATAD3B, PEX6, RABL2A, TRIM31, TNFRSF19, CFAP96, FBXL2, TMEM45B, CFAP36, CFAP276, KIAA2012, H2BC5, WDR90, ZBBX, CFAP210, PARP8, QRSL1, SIN3A, CIAPIN1, HLA-F, CDKN2C, SLC1A1, ZNF888, GIMAP2, SAMD9L, APCDD1, IGFBP5, JPT2, RRAGA, SLC25A20, ZNF496, CCDC160, KIF20A, CIAO1, KARS1, CDC14A, APOD, VWA3B, SLFN11, CZIB, SEC61B, GCNT3, MYO19, GAPVD1, SAXO6, DSE, CYB5R1, ECRG4, HLA-B, CFAP92, DHRS7, COA5, LCN2, NHLRC4, MYO15B, NUMBL, AKR1C2, AKR1B1, SYNE1, THADA, C6orf118, HSP90AB1, H2BC9, CD83, B2M, LRP3, TMEM212, HLA-DQA1, FAABTP, NOB1, SPAG4, OSGEP, RNF227, EPB41L4B, HSD11B2, LMO4, TMEM232, ZNF816, RHOBTB1, WFDC5, FAM161A, TTLL6, BTBD3, LIF, TXNL1, MMP14, SPAG5, SHROOM3, KIF4A, PACRGL, HNRNPDL, VWA3A, CFAP53, ST3GAL4, CFAP95, SEC14L3, RALGDS, LRRCC1, ABCC6, TXNL4B, PHF7, RSPH14, CFH, SARS1, SLC45A3, NUCB2, SETD6, MMP1, TMEM101, VSNL1, ARLN, GDF15, RNF166, RAET1E, SDCBP2, MSH3, TEKT1, GPX3, TMEM107, SETDB1, ZNF69, SLC44A4, GYG1, CHPT1, MCM6, HBEGF, CFAP99, SCCPDH, COL16A1, CHAC1, RTN4, LBHD1, PAQR8, DNAI1, HSDL2, AQP7, SNAPC2, ADAM8, MST1R, CD40, H2BC4, BARX2, LRRC31, SERPINB1, MTHFD1L, CPM, ZBTB44, ADM2, SPAG17, HERC5, CNGA4, IL32, HSD17B10, NINJ2, SMCO4, CFAP263, TENT5C, COQ2, OARD1, SORD, NAP1L4, RABL2B, RUVBL1, IK, BORCS7, KIF9, SPNS3, CENPV, NDUFAF2, GSDMB, ABRACL, ZNF268, EFCAB6, ZNF211, FAM162A, HMGN1, IFT70A, DDB1, CEP41, H3-3A, CAPS2, CACHD1, SLCO1B3, FEN1, DLG3, STMND1, AKAP3, RFXAP, STK32C, CIBAR2, RHCG, NUDCD2, ANXA13, ORAI2, PSMB9, HID1, SLC23A1, ZFHX2, BUD13, NQO1, B3GLCT, IFI44L, PI3, FARS2, FAM47E, NRCAM, COG7, FANK1, MAP10, STOM, KIZ, MNS1, IDO1, TCIM, PARM1, GTF2IRD2B, NIPSNAP2, BCL9, ZNF350, SPAG8, DEPTOR, CRYZL1, IQCH, MGAT3, GRAMD1A, GCNT1, MMS19, GJB4, CACYBP, ABHD4, DEUP1, ZC3HAV1, EPSTI1, WDR5B, XRRA1, USP18, DNAI2, MAPK15, KATNIP, C1S, CFAP144, POLR3GL, GPR15LG, SGCB, PTGES3, ZNF487, NPHP1, PLAAT1, ACYP1, ANKRD45, NDUFAF1, PXMP4, TMEM216, PPIH, UFC1, UQCRH, SNX29, CFAP54, GLB1L, DNAAF8, FAM120C, SPATS2L, TCEAL4, SLC3A2, DYNC2I1, ATP6V1F, NEK10, POLQ, XAF1, BTG4, AKR1B10, TMEM200A, ANAPC4, FTO, EFEMP1, CTNNAL1, TMEM220, GEMIN8, EIPR1, WDR93, OLFML2A, RSPH1, CD24, GBP4, POLR3K, LRP2BP, HACD3, CABCOCO1, PPP2R2A, MARCHF10, STRAP, C21orf58, H3C1, MRPS27, TYMS, CFAP251, TINAGL1, BCL2A1, NEK8, IFIT2, ARHGAP33, CDHR4, B4GALNT3, LNP1, CLDN16, PBX4, GEMIN5, SPAG1, ERICH5, TSNARE1, DNAAF10, SNUPN, HEXB, ATXN10

Column: 12931_2025_3238_MOESM1_ESM.xlsx-Supplementary_Data_26-Supplementary_Data_26_Cilia-related_genes_in_the_darkmagenta_Module
Genes (157): UBXN10, DEUP1, DNAAF6, CFAP20DC, CFAP46, RSPH14, SAXO2, CCDC170, CFAP210, CFAP96, LCA5L, MORN3, EFHC1, TTC16, SPATA18, CFAP95, IL5RA, MDH1B, CFAP126, CFAP263, DZANK1, C6orf118, ADGB, MAPK15, WDR93, DNAH12, RSPH10B2, DNALI1, FANK1, MORN1, DYNLRB2, ZNF487, HYDIN, ENKUR, AKAP14, FLACC1, AGBL2, CFAP74, PPIL6, NEK11, CCDC24, MORN5, STK33, APOBEC4, LRRC74B, CATSPERD, SPAG6, VWA3A, CFAP52, CFAP100, ZMYND12, NEK5, CCDC146, DCDC1, NME9, C7orf57, ARMC3, CFAP45, TMEM232, DNAJB13, HOATZ, CABCOCO1, VWA3B, TOGARAM2, ZNF474, ZC2HC1C, TSNAXIP1, FAM227A, ZNF273, PIERCE1, PIH1D2, RSPH4A, SPAG8, CDHR3, FBXL13, DNAI2, CFAP144, EFCAB12, ZBBX, DRC5, CFAP54, DNAAF11, C11orf16, MYCBPAP, DNAI1, FAM81B, DRC3, NEK10, CFAP53, PACRG, EFCAB6, CIMIP6, RSPH1, CAPSL, LRRC71, FBXO15, CFAP57, NPHP1, MARCHF10, KIAA2012, CFAP43, ROPN1L, CFAP65, CFAP99, ARMC2, C11orf97, MNS1, DRC2, ODAD4, LRRC43, CFAP58, CFAP251, DNAH9, CLXN, DNAH10, LRRC18, FHAD1, CCDC81, CDHR4, SPAG17, PPP1R42, LRRC23, DNAH6, CFAP77, TEKT2, FRMPD2, MAK, CCDC60, LRGUK, CNGA4, CCNA1, SPA17, TEKT1, DNAH2, RSPH10B, CFAP91, MAP3K19, EFHB, CFAP107, TSGA10, CFAP141, PRR29, ODAD2, C1orf87, ODAD1, SAMD15, CFAP157, BTG4, LRRC34, LRRIQ1, IQCH, CFAP276, CFAP70, DNAAF8, CATIP, DNAAF1, RGS22
